Paper: PMC12515165
Gene lists read by software from the paper's tables and supplementary files (Rummagene). Names were converted to human gene symbols, whatever the organism studied; row order is not kept.

Column: 18_2025_Article_5904.nxml-Table_3-Subtype_abbreviation
Genes (5): POGLUT1, SGCA, DYSF, FKRP, CAPN3
